Gene lists read by software from the paper's tables and supplementary files (Rummagene). Names were converted to human gene symbols, whatever the organism studied; row order is not kept.

Genes (5): TLR2, GAPDH, CD14, TLR4, LY96
Column: v1.xml-Table_1-Gene

Paper: PMC3166396
